Paper: PMC4791795
Source: Rummagene, which extracts columns of genes from supplementary tables. Genes are given as human symbols even where the study used another organism, and not in the table's order.

Column: 12865_2016_144_MOESM1_ESM.xlsx-1376-Gene_Symbol
Genes (981): TIA1, NINJ1, METTL3, ADH5, LARP4B, EIF4G3, DTX3L, IFNAR1, NDRG1, DLAT, GRK3, IREB2, ATF3, PPHLN1, ARV1, SMC1A, AHNAK, ZFAND5, PDE4B, LMNA, JOSD1, IRF2BP2, RORA, SMAD7, IFRD1, EIF4E, LRRK2, YES1, MED1, MIB2, SCAF11, GABPB1, ARHGAP25, MYADM, MEGF9, MAT2B, PRKACB, SERPINB2, THSD4, TRAPPC13, PLK3, CD36, SLC30A6, LPAR5, SLC6A6, DCAF17, APBB1IP, SLC30A5, OPA1, SETX, HNMT, WIPF1, FGD4, SLC4A7, CXCL3, SAMHD1, NFKBIA, CDKN1A, SNAP23, SP3, MS4A3, MARCKSL1, ZNF595, NCALD, OTULIN, POLR1B, MAPK1IP1L, SEH1L, BCAS2, NAP1L5, STX7, RNF111, SH3BP4, TSPYL2, BET1, ZNF101, CD24, JUN, MMP9, SPTY2D1, ZNF10, LRCH3, TBCK, PPM1L, NAGK, ANKRD50, CASP8AP2, ING3, KIAA0040, STAMBP, SLC22A4, MYO10, AGGF1, EZR, GPR171, PPBP, VPS35, TNFSF8, PCNX1, GBP3, CX3CR1, C11orf96, GBP4, SLC5A6, RIF1, IKBIP, TLNRD1, CREB1, TRUB1, GSK3B, DCP1B, FASTKD1, LYRM7, DNTTIP2, IL1A, OSM, SERTAD1, IL1RN, REEP5, IRAK2, KBTBD2, HES4, MRS2, CPSF2, HIBCH, FBXO33, FCER1A, SWAP70, RNF14, DNAJC10, COXFA4L3, MPHOSPH8, TUBB6, UBE2J1, CXCL16, PLK2, IDI1, ZNF326, RNF20, FPGT, EIF4A3, PMS1, GADD45A, SUN1, P2RY13, CR1, ASXL2, MAP3K7, KBTBD8, IKZF2, CENPN, SYNRG, SSH1, TSLIG3B, CREBRF, ZNF226, AP5M1, SKP1, M6PR, EEIG2, EDRF1, TLE3, DBF4, ASF1A, TRMT13, CRY1, RNF138, DUSP2, GRPEL1, ITPKB, SLC71A2, PTGS2, SRRM2, ZC3H12A, PRF1, ST8SIA4, GALNT7, SKAP2, XPO1, SGK1, KLHL21, MYCL, EIF1AY, MSH2, ARL4C, NFKBIZ, BCL2L11, NFKB1, ZBTB10, MFSD8, PTS, ATXN1, CXCL2, ZNF573, MS4A7, POLB, APPBP2, VNN1, TUBB4B, KLF9, SEC24A, LACTB2, MIDN, ELP2, CCNL1, VEGFA, G0S2, RIGI, GABARAPL1, ZNF200, SKI, BCL3, OAS1, MBNL1, MITD1, OSBPL11, IDH1, LTF, RSAD2, PHC3, PFKFB3, COL1A1, PIP4P2, IRAK3, SESN2, SLC35B3, NUDCD1, PELO, NXT1, GPATCH2L, EIF5, C3orf38, MLF1, MED13, ITPRIPL2, PPP1R3B, ORC2, ZFC3H1, ARL11, EGR1, ID1, IRF2, IDS, MCL1, TSC22D2, TMEFF2, MTNAP1, GTF2H3, PHF14, FAM3C, GPR34, SEC62, DYNLL2, PMEPA1, PHKB, PPP1R21, ARHGEF3, SLC2A3, RPRD1A, TXNDC9, FERRY3, DSE, KRIT1, PLAUR, VPS41, NFKBIE, TRIB1, SEC23IP, USP36, G3BP2, YTHDF3, SPN, THBD, GNAS, MINPP1, RELB, MTMR12, HERC4, TMEM106B, CREBZF, RALGDS, NR1D2, TMEM204, KCTD12, MAFB, CDC42, PCMTD1, SIRAL1, ABAT, NAMPT, RALA, DDIT3, TASOR, ATF1, ATP11C, PPM1K, ZBTB24, CTSL, RLIG1, PPIL1, QNG1, RAB27B, KLHL8, NFE2L2, ABCA1, TMPO, FCAR, RNASEL, GADD45B, GIMAP4, TMEM88, ZNF331, MPHOSPH6, ARAF, CUL4A, EYA3, LARP4, GIMAP6, VDR, ACTL6A, NFE2, CYBB, VPS37B, MRPS31, PTER, LRRC8C, JAG1, CD83, PTP4A1, FOSL1, RBBP6, PDCD4, MYNN, SPRED2, IFI16, TP53BP2, CTBP2, PEX3, TFDP1, ABHD13, BRD8, SOCS6, NLRP3, SON, GOLPH3L, SNAPC1, GALR2, MIGA1, ME2, KLHL7, SLC1A4, RBM38, OAS2, TRMT1L, DPP8, TUBB2A, PIGA, TLR4, NDUFA10, DNAJB1, MANEA, CD109, GAPT, EXOC5, GIT2, UBE2S, EOMES, DUSP10, DCK, MTPAP, DICER1, PWWP2A, TNFSF10, ZNF165, BTG1, FBXW2, NKX3-1, ZC3H12D, TMEM69, ANPEP, RIT1, RASGEF1B, RNF213, STEAP4, SNTB2, SLC16A6, SCOC, PPIF, PTGER4, STX1A, CSRNP1, ATF6, JAK2, MS4A1, RAP1GDS1, THAP5, TPP2, FOSL2, SDC4, BLNK, NIPBL, CCNH, RRP12, UBR1, CCRL2, SAC3D1, PHF20L1, MTSS1, IER3, CTH, RGS18, LYSET, EZH2, DDX3Y, SAR1A, FCRL3, FEM1B, LNPEP, RECQL, TRMT6, FOSB, FAR2, CLN5, STX11, ARFIP1, IER5, PMAIP1, SLC25A33, BCOR, PPP1R15A, SPATA2, NAA38, ABHD12, EPB41L3, SEC63, SPIN4, RGS13, GPR132, PMP22, SYAP1, NUFIP1, ZBTB43, MAP4K4, SAMSN1, SOAT1, IL7R, JMY, CCR2, CYLD, NFKB2, RNF103, DLL1, NRIP3, B4GALT5, NUP160, PRR14L, TLR7, ANKRD46, SMCO4, HSPA13, B3GNT5, INSIG2, NFATC3, TRAF3IP3, TENT5C, PURB, GCA, YTHDC2, RHOB, TCEAL8, SLC16A7, PCGF5, JAM3, CPEB2, LMBRD2, CRYZ, MGAT4A, PPP4R3B, NSF, LRG1, SLC33A1, LEPROT, RAB11FIP1, NCOR1, TAGAP, ZNF559, NUDT15, PHF20, CWC25, BASP1, TPM3, SPATA2L, LYPD3, DYNLL1, FBXO11, NMT1, INSIG1, HAUS3, KLHL18, BRI3BP, ZNF260, NFIL3, IFT25, ICAM1, SREK1IP1, MAP3K8, MNDA, LRRN3, NDUFAF1, WDR45B, RNF19B, HHEX, SLC25A46, FGFR1OP2, PHACTR1, WDR36, RHOU, TAF5L, CCL7, FOXO3, ARL5B, RFX2, DUSP8, CBR4, GPR84, RAB10, SNX9, ATP6V1A, JARID2, RNF170, BCL11A, ZNF146, TRAF4, FCRLA, ZNF302, ELL2, TIPARP, ZNF207, CDV3, GTF2H1, SEMA6B, EREG, BCLAF1, TMEM128, METRNL, PTPN4, IVNS1ABP, NFYB, RTN1, EHD4, TAF13, MOSPD2, COX4I1, VKORC1L1, TAMALIN, ALG13, RYBP, FARSA, NEDD4L, BKGD, LDAH, SACM1L, TMEM52B, PREPL, TCN1, DUSP7, IKZF5, FUNDC1, MAFK, RNF139, C15orf40, ALAS1, ARMC8, PRAG1, TRIM14, MYLIP, RASEF, RIOX2, EAF1, BTG3, PLPBP, ST6GAL1, OMA1, MS4A6A, GNA12, TRIM27, NUP58, GPCPD1, GART, SLC46A2, PDE4D, GIMAP8, SATB1, SCML1, LONRF3, KPNA2, MN1, DCPH1, PLPP6, LY6K, TBC1D12, SELENOK, TRERF1, SOS1, CETN3, SSH2, PPP1R15B, VPS36, SLC35A1, RMI1, ARG2, NLRC4, NUP98, SRA1, IFNG, S100PBP, HLTF, HCAR3, PTX3, IGIP, FYCO1, SLC35F5, ALDH5A1, CARD6, SLC25A37, GLS, PER2, OLR1, JUND, DCAF7, RANBP2, GPR35, BRAF, PRRC1, FLI1, HS2ST1, MBLAC2, OSER1, GBP1, MAFF, PRC1, ELK4, TGIF1, TLE1, SP110, GIMAP1, FOS, TRAPPC6B, BHLHE40, CDADC1, SAMD9L, IL6ST, JMJD6, ODC1, KLHL6, YTHDC1, NSMCE4A, UBASH3B, HEATR5A, ZNF280D, TRA2B, IFIT3, HAL, TP53INP2, ATP1B1, KRCC1, NR4A3, MAPK6, RAB33A, KLF4, EPC1, STK17B, DCAF12, GZF1, N4BP2L1, PNP, FAR1, NIF3L1, MRPS30, THAP2, VCAN, SLC35A5, CSPP1, MCTP1, CLN8, GNA13, LONRF1, TFCP2, ITPRIP, CUL1, RIPOR2, EMP1, PSEN1, GNB4, RABEP1, SLC35E4, ENC1, CNST, EHD1, ANKRD13C, ETNK1, TUBB1, LBR, MSRB1, MAX, DIPK1A, IFFO2, NR4A2, LRRFIP1, AKAP8, IL1RAP, EGR2, CXCR3, CPT2, KPNA1, RGCC, CLPX, KHDC4, ARHGAP24, MAFG, FEM1C, THEMIS, TREM1, FZD1, CFAP20, LIG4, EGR3, HOOK3, FAM114A2, SNX1, SLC40A1, DENND2D, B3GNT7, TMT1A, CD47, NHLRC2, ID3, FGL2, GPR183, METTL13, RIPK2, ANKRD9, MKKS, KMT5B, PRR5L, PCMT1, ABCG1, GASK1B, RAB27A, TLR5, ZBTB38, ADM, PRKAR1A, CCDC126, DDX60, CCL2, CYP1B1, SPARC, TRAPPC11, NOC3L, RLIM, SIK1, MEF2C, PDK4, REL, CD44, CREM, KDM5A, STAT1, TLR8, USP53, DYNC1I2, BCL10, PER1, SAP30L, ZMIZ1, JMJD1C, IFIT1, ICOS, NBR1, DUSP4, CLC, PCYOX1, VIM, KLF6, ZNF638, PAPOLG, PCIF1, HBD, PHLDA1, OSGEPL1, ASXL1, AGO2, APAF1, UTP14C, SPAG9, WDR20, PAFAH1B1, DMXL1, AVPI1, CHP1, ADNP2, DIDO1, TRIM5, GFOD1, NUP43, ORC5, KDM6B, GIN1, CSTF2T, PDZD8, RNF168, SUCLA2, ACADM, TNF, AP2B1, ANKRD28, TSNAX, CMTR2, RNMT, MIDEAS, LRPAP1, CRNKL1, ATP10D, CALHM2, UAP1, MRPS14, S100A10, SLC7A5, CHMP1B, PID1, ITGA2B, MED26, GTF2E1, SHB, UPP1, TFRC, TIPE2, ISCA1, SHPRH, GLT8D1, IRF2BPL, ZKSCAN1, BAG4, GNA15, RSBN1L, MFAP3L, CLK1, KDM7A, ELP3, TNFAIP3, ZBTB21, PAQR8, KCNE3, ECHDC1, ZEB2, CDC23, HBB, PRIMPOL, C14orf119, HES1, ZFAND2A, CXCL8, COPB2, NR4A1, QSER1, VTI1A, IL1R2, TUFT1, NADK, TUBB3, AREL1, DOT1L, IRGQ, SELENOI, SLF2, RAB1A, PUM2, SPTLC2, ZNF232, KDSR, EPS15, C5AR1, IL17RA, ZC3H13, CCL20, ATG4C, PITPNC1, BCL2A1, SLK, IRS2, CCDC59, PRMT2IP, DNAJC24, FAABTP, SDE2, ANGEL2, ARRDC2, ATP6V1C1, TMX4, F2RL1, CD9, PIM3, CLEC7A, PARP9, CBLL1, PRXL2C, FZD2, ABCD3, DUSP5, CAMSAP1, SLC19A2, HLA-DPA1, IL1B, DEFA4, STAM2, ZCCHC10, GOPC, SC5D, BTBD7, GNL1, EOLA2, RGS1, PHLDA2, PI4K2A, ZNF394, AMD1, ZNF267, RLF, OXR1, GPR155, WHAMM, RC3H2, NAF1, ETF1, LDLR, PNPLA8, ARL4A, THBS1, ZNF571, BLTP3B, IPCEF1, DPYD, YIPF5, MXD1, NME7, PALB2, ERAP1, CHKA, HSPA14, UBE2L3, SLFN5, UBTD2, IL1R1, TCL1A, LRIF1, TFEC, ACSL3, CASP1, CAVIN2, ULBP2, RCL1, ALDH6A1, ARID5A, CXCR2, MS4A4A, SKIL, CPA3, ARIH1, EDEM3, NEK7, VAPA, ZMYM2, RSPRY1, ETV3, IRF4, PDE4A, PRMT9, CYBC1, FNDC3B, YPEL5

Column: 12865_2016_144_MOESM1_ESM.xlsx-18_genes_by_-80C_vs_LN2-Gene_Symbol
Genes (14): SPRED2, P2RY13, CAVIN2, IL1R1, CD109, ABCA1, CD9, HBB, EGR1, SEMA6B, NCALD, SLC25A37, PMEPA1, FOS

Column: 12865_2016_144_MOESM3_ESM.xlsx-Sheet1-Gene_Symbol
Genes (65): ELK4, NFKBIA, JUN, SRA1, BCL10, BRAF, TLR8, JAK2, MAP3K8, RIPK2, PRF1, OLR1, IL1R2, PDCD4, GADD45A, CASP8AP2, TLR5, FOSL1, IL1RN, CSRNP1, IL1R1, FOXO3, IRAK2, IFNG, TNF, GADD45B, OSM, IL1A, CD24, JMJD6, TNFAIP3, SOD2, TRAF4, MAP3K7, STAT1, SOS1, ATXN1, PPARD, CXCR2, IRAK3, NFKB1, RELB, NFKB2, KDM6B, MAP4K4, MAX, NFKBIZ, NLRP3, RYBP, APAF1, FOS, BCL3, IL1B, JUND, TLR7, NR4A1, MEF2C, NFATC3, FOSL2, THBS1, NLRC4, TLR4, DDIT3, PRKACB, MNDA

Column: 12865_2016_144_MOESM2_ESM.xlsx-Pathway_Genes-Gene_Symbol
Genes (317): IL1A, ATF6, DUSP2, PURB, AGO2, JMJD6, ZNF226, TLE3, CCNL1, IL1RAP, SATB1, ZNF146, TRIM27, SOD2, IL1RN, SOS1, TLR4, CTBP2, CASP1, ZBTB24, CCL3L1, GNA12, NFKB1, TP53BP2, FEM1B, EYA3, NFKBIA, CX3CR1, KDM6B, BLNK, GTF2H3, ASXL2, DUSP8, SOCS6, RELB, VPS36, CREB1, IER3, MAX, HSPA1A, PTX3, KLF9, ZNF207, TLR8, DUSP4, TIA1, CCL7, CREBZF, FZD1, RNF14, DNAJB6, SMAD7, HES4, EOMES, ZNF331, MEF2C, PMAIP1, CCDC59, BCL3, CSRNP1, C5AR1, CXCL3, JMY, DDIT3, ZNF10, BRD8, IL1B, PHLDA1, TFEC, JMJD1C, CLN8, IKZF2, RLIM, RUNX1, PRKACB, ASXL1, FASTKD1, FOS, RAB1A, NFKB2, EZH2, CCL20, GABPB1, ZNF559, CASP8AP2, IRF2BP2, RLF, CXCL8, ARHGEF3, CRY1, IRAK2, VNN1, PRF1, TFRC, MYCL, GTF2E1, TRERF1, PHF20, SKI, BCL2A1, CYBB, ZNF595, ID3, ELP3, MAP4K4, CXCR2, ING3, GADD45B, ZNF394, JARID2, OSM, PPARD, SPN, ATF3, CTNND1, APAF1, RIGI, SETX, RORA, POLB, IL1R2, CREM, RSAD2, TLE1, SERTAD1, FOSB, TFCP2, SLC33A1, ADNP2, RABEP1, CD44, IFNG, BCOR, SRA1, NFKBIZ, BHLHE40, CXCL2, FGD4, ZNF573, SAP30L, GZF1, ELL2, SCML1, BCL2L11, NR4A3, MAP3K7, MXD1, TSPYL2, PPP1R15A, DUSP5, KDM5A, PER1, ZMIZ1, REL, CLN5, SNAPC1, ELK4, NIF3L1, IKZF5, ATF1, ORC2, HES1, PCGF5, FOXO3, MNDA, EREG, BCL10, NFYB, TUBB4B, DIDO1, GSK3B, CR1, NFIL3, MCL1, IRF4, PDCD4, HCAR2, NLRC4, GADD45A, SHB, VDR, KLF6, NKX3-1, TNF, RIPK2, LIG4, MAFB, MAFK, TCEAL8, NUFIP1, MAFF, VEGFA, IRF2, JAK2, BABAM2, CD24, OPA1, ZNF200, MFSD8, IL1R1, NLRP3, NR4A1, ACTL6A, ZNF165, LRRFIP1, TAP1, MED26, BCL11A, NFKBIE, TGIF1, DNTTIP2, UBE2V1, PPBP, EGR2, SP110, FOSL2, TNFAIP3, NFATC3, TMPO, EGR3, TFDP1, ZC3H12A, IFI16, BTG1, SLK, SP3, SKIL, GTF2H1, JUN, ZBTB21, NR4A2, MYCBP, FOSL1, ICAM1, TIPE2, FLI1, KMT5B, PER2, MAFG, ZMYM2, DUSP10, HHEX, STAT1, SIK1, CXCL16, ID1, NFE2, CHD2, RFX2, CDC42, KLF4, TAF5L, ZNF326, EGR1, PSEN1, TSC22D2, RNF20, TNFSF10, ZNF232, TLR5, MED13, ZNF280D, TRAF4, ASF1A, MRPS30, JUND, ARID5A, DYNLL1, TXNIP, EAF1, ZKSCAN1, MAP3K8, ZNF571, CD83, ARAF, NR1D2, EPC1, PRKAR1A, ZBTB10, ZEB2, TLR7, THBS1, LTF, STK17B, ZNF267, CLEC7A, CCNH, MYNN, TRIB1, HLTF, CARD6, ZNF260, MED1, ZBTB38, ELP2, OLR1, CCR2, IRAK3, SGK1, ZNF302, RYBP, BAG4, CUL1, CCL2, NFE2L2, ZBTB43, DEFA4, TAF13, BRAF, ATXN1, MSH2, RHOB, RAB27A, SRSF10, BCLAF1, DEFA1, PHLDA2

Column: 12865_2016_Article_144.nxml--Associated_biological_pathway
Caption: that were common to the biological pathways listed in Table 2 and Additional file **3**  Comparison of microarray data to RT-PCR data for 13 genes that align with biological pathwaysStored ≤ −150 °C to FreshInterferon Signature GenesMX2IFNGIFI16OAS2Cell Death-Related GenesFOSL2Immune Response GenesTNFTNFSF10MAPK GenesMAP3KBDUSP4
Genes (8): MX2, OAS2, FOSL2, IFI16, TNF, DUSP4, IFNG, TNFSF10
